Gene lists read by software from the paper's tables and supplementary files (Rummagene). Names were converted to human gene symbols, whatever the organism studied; row order is not kept.

Genes (10): SOD2, TLR6, HBA2, CTSL, RHBG, TLR4, ADI1, TLR2, HPDL, BPI
Column: 41396_2019_520_MOESM1_ESM.docx-1-Annotation
Caption: ROPOS onboard the R/V Tan Kah Kee on 19 April 2018 (see Supplementary Fig. **S1**)  Supplementary Information

Paper: PMC6908572
